Source: Rummagene, which extracts columns of genes from supplementary tables. Genes are given as human symbols even where the study used another organism, and not in the table's order.

Genes (10): TAB2 CASP1 MEFV TAB3 CASP5 CCL2 MAPK14 NAIP CARD6 CCL8
Column: Table1.docx-3-SYMBOL

Paper: PMC11472714
